Source: Rummagene, which extracts columns of genes from supplementary tables. Genes are given as human symbols even where the study used another organism, and not in the table's order.

Genes (484): AARS1, ABCC2, ABCC9, ACTA1, ACTA2, ACTB, ACTC1, ACTG1, ACTG2, ACTN2, ACTN4, ADAR, AGK, AGPS, AHCY, AHDC1, AHI1, ALDH7A1, ALG11, ALG9, AMPD3, ANK1, ANK2, ANK3, ANKRD11, ANTXR2, APC, APTX, ARAF, ARHGAP26, ARHGAP31, ARHGEF6, ARID1A, ARL13B, ASPM, ASXL1, ATF2, ATM, ATP2A1, ATP7A, ATRX, AXIN2, BAG3, BAP1, BARD1, BCL11B, BCLAF1, BCOR, BCORL1, BIN1, BLM, BMPR2, BRAF, BRCA1, BRCA2, BRIP1, BRWD3, BTK, BUB1, CACNB2, CAMK2A, CANT1, CARD11, CARS2, CAV1, CAVIN1, CBL, CC2D1A, CCDC88C, CCM2, CCND2, CD2AP, CD3G, CD79A, CD96, CDH1, CDK12, CDK5RAP2, CDK6, CDKL5, CDKN1A, CDKN1B, CDT1, CEBPA, CENPF, CEP152, CERT1, CFL2, CFTR, CHD1L, CHD2, CHD7, CHD8, CHEK2, CHMP2B, CIC, CIZ1, CLCN2, CLIP1, COL1A1, COL6A1, COPS6, CPAP, CREBBP, CSRP3, CSTB, CTCF, CTNNA1, CTNNB1, CUL7, CYLD, DDR2, DDX3X, DDX50, DEPDC5, DES, DIAPH3, DICER1, DIS3L2, DLC1, DMD, DNAJC5, DNM2, DNMT3B, DOCK7, DONSON, DSC2, DSG2, DSP, DTNA, DUSP6, DYNC1H1, DYRK1A, EEF1A2, EGFR, EHMT1, EIF2AK3, EIF2S3, ELAC2, ELANE, ELP1, EMD, EP300, EPB41L1, ERBB2, ERBIN, ERCC4, ESPN, ETFA, EXT2, EZH2, EZR, F5, FA2H, FASN, FBXO38, FGB, FGFR3, FGG, FH, FHL1, FHL2, FIP1L1, FLCN, FLNA, FLNB, FLNC, FLT3, FMN2, FOXC1, FOXP1, FOXP2, G6PD, GDAP1, GJA1, GLI3, GNAI3, GNAO1, GNAS, GORAB, GOSR2, GPD1L, GPHN, GRHL2, GRHPR, GRIN2B, GRIP1, GYG1, HAX1, HBA1, HBA2, HBB, HCFC1, HCN4, HDAC4, HERC2, HIVEP2, HLCS, HNF1B, HNF4A, HNRNPA1, HNRNPDL, HPRT1, HPS4, HPS5, HSD17B4, HSPB1, HSPB3, HUWE1, IGF1R, IGHMBP2, IL17RA, IL7R, INF2, IQSEC2, IRF6, IRS1, ITGB3, ITGB4, JAK3, JMJD1C, JPH2, JUP, KANSL1, KARS1, KAT6B, KCNB1, KCNH2, KCNQ1, KCNQ2, KIF4A, KIF5A, KIT, KLHL41, KMT2A, KMT2C, KMT2D, KRIT1, L1CAM, LARS1, LBR, LDB3, LDHB, LDLR, LEMD3, LMNA, LMNB2, LPIN2, LRMDA, LRP4, LRPPRC, LRRK2, LTBP4, LYST, MAN1B1, MAP2K1, MAP2K2, MAP3K1, MAPT, MARVELD2, MASTL, MATR3, MCCC1, MCM4, MCPH1, MECP2, MED12, MED13L, MEFV, MEN1, MET, MID1, MLC1, MLH1, MMACHC, MPDZ, MRE11, MRPS16, MSH2, MSH6, MTMR2, MTRR, MTSS2, MUTYH, MYC, MYH11, MYH14, MYH2, MYH3, MYH6, MYH7, MYH9, MYL2, MYL3, MYLK, MYLK2, MYPN, NBEAL2, NBN, NDE1, NDRG1, NDUFS3, NEB, NEFH, NEXN, NF1, NFKB2, NHS, NIN, NIPBL, NLGN4X, NOTCH1, NPHP4, NPM1, NR3C2, NSD1, NSDHL, NT5C2, OFD1, OPHN1, ORC1, PACS1, PALB2, PALLD, PAX9, PBRM1, PCNT, PCSK9, PDE3A, PDE4D, PEX1, PEX14, PGK1, PGM1, PHGDH, PIGA, PIKFYVE, PKP2, PLEC, PLEKHG5, PLEKHM2, PLIN1, PMS2, PNPLA2, PNPO, POLD1, POLE, PQBP1, PRC1, PRDM1, PRDM16, PRKAG2, PRKAR1B, PROM1, PRPF31, PRRT2, PSEN1, PTCH1, PTEN, PTPN11, PYGM, RAB23, RAD50, RAD51C, RAF1, RAI1, RANBP2, RASA1, RB1, RBM20, RDH12, RET, RFX5, RHBDF2, RIN2, RIPK4, RNASEH2A, ROR2, RPS6KA3, RUNX1, SAMHD1, SBF2, SCN2A, SCN3B, SCN5A, SDHA, SERPINB6, SETD2, SETX, SH2B3, SH3PXD2B, SH3TC2, SKI, SLC16A2, SLC25A46, SLC2A1, SLC7A7, SLC9A6, SLX4, SMAD3, SMAD4, SMAD9, SMARCA4, SMC3, SMCHD1, SNAP29, SNTA1, SOS1, SOS2, SPAG1, SPART, SPEN, SPTAN1, SPTBN2, SPTLC2, SQSTM1, SRCAP, SRP72, STAT3, STIL, STIM1, STK11, SUCLA2, SUFU, SUN1, SUN2, SYN1, SYNE1, SYNE2, TBC1D4, TBL1XR1, TCAP, TCF12, TCF4, TCOF1, TEK, TFAP2B, TFG, TFRC, TGFBR2, TGIF1, TJP2, TMEM43, TMPO, TNFAIP3, TOR1AIP1, TP53, TPM2, TRIM32, TRIM37, TRIOBP, TRIP11, TRPC6, TRPS1, TSC1, TSC2, TSEN34, TTC7A, TTN, TTR, TUBA1A, TUBB, TUBB2B, UBE3A, UPF3B, USP8, VCL, VHL, VPS13B, WDR62, WFS1, WNK1, WRAP53, WRN, WT1, XPO1, YWHAZ, ZBTB24, ZEB2, ZFPM2, ZFYVE26, ZMYND11, ZNF469, ZNF687
Column: EMS84831-supplement-Table_S5.xlsx-clinvar_data-GeneSymbol
Caption: therapeutic strategies. We provide the functional scores for ClinVar variants overlapping phosphorylation sites in **Supplementary Table 5**

Genes (485): AARS1, ABCC2, ABCC9, ACTA1, ACTA2, ACTB, ACTC1, ACTG1, ACTG2, ACTN2, ACTN4, ADAR, AGK, AGPS, AHCY, AHDC1, AHI1, ALDH7A1, ALG11, ALG9, AMPD3, ANK1, ANK2, ANK3, ANKRD11, ANTXR2, APC, APTX, ARAF, ARHGAP26, ARHGAP31, ARHGEF6, ARID1A, ARL13B, ASPM, ASXL1, ATF2, ATM, ATP2A1, ATP7A, ATRX, AXIN2, BAG3, BAP1, BARD1, BCL11B, BCLAF1, BCOR, BCORL1, BIN1, BLM, BMPR2, BRAF, BRCA1, BRCA2, BRIP1, BRWD3, BTK, BUB1, CACNB2, CAMK2A, CANT1, CARD11, CARS2, CAV1, CAVIN1, CBL, CC2D1A, CCDC88C, CCM2, CCND2, CD2AP, CD3G, CD79A, CD96, CDH1, CDK12, CDK5RAP2, CDK6, CDKL5, CDKN1A, CDKN1B, CDT1, CEBPA, CENPF, CEP152, CERT1, CFL2, CFTR, CHD1L, CHD2, CHD7, CHD8, CHEK2, CHMP2B, CIC, CIZ1, CLCN2, CLIP1, COL1A1, COL6A1, COPS6, CPAP, CREBBP, CSRP3, CSTB, CTCF, CTNNA1, CTNNB1, CUL7, CYLD, DDR2, DDX3X, DDX50, DEPDC5, DES, DIAPH3, DICER1, DIS3L2, DLC1, DMD, DNAJC5, DNM2, DNMT3B, DOCK7, DONSON, DSC2, DSG2, DSP, DTNA, DUSP6, DYNC1H1, DYRK1A, EEF1A2, EGFR, EHMT1, EIF2AK3, EIF2S3, ELAC2, ELANE, ELP1, EMD, EP300, EPB41L1, ERBB2, ERBIN, ERCC4, ESPN, ETFA, EXT2, EZH2, EZR, F5, FA2H, FASN, FBXO38, FGB, FGFR3, FGG, FH, FHL1, FHL2, FIP1L1, FLCN, FLNA, FLNB, FLNC, FLT3, FMN2, FOXC1, FOXP1, FOXP2, G6PD, GDAP1, GJA1, GLI3, GNAI3, GNAO1, GNAS, GORAB, GOSR2, GPD1L, GPHN, GRHL2, GRHPR, GRIN2B, GRIP1, GYG1, HAX1, HBA1, HBA2, HBB, HCFC1, HCN4, HDAC4, HERC2, HIVEP2, HLCS, HNF1B, HNF4A, HNRNPA1, HNRNPDL, HPRT1, HPS4, HPS5, HSD17B4, HSPB1, HSPB3, HUWE1, IGF1R, IGHMBP2, IL17RA, IL7R, INF2, IQSEC2, IRF6, IRS1, ITGB3, ITGB4, JAK3, JMJD1C, JPH2, JUP, KANSL1, KARS1, KAT6B, KCNB1, KCNH2, KCNQ1, KCNQ2, KIF4A, KIF5A, KIT, KLHL41, KMT2A, KMT2C, KMT2D, KRIT1, L1CAM, LARS1, LBR, LDB3, LDHB, LDLR, LEMD3, LMNA, LMNB2, LPIN2, LRMDA, LRP4, LRPPRC, LRRK2, LTBP4, LYST, MAN1B1, MAP2K1, MAP2K2, MAP3K1, MAPT, MARVELD2, MASTL, MATR3, MCCC1, MCM4, MCPH1, MECP2, MED12, MED13L, MEFV, MEN1, MET, MID1, MLC1, MLH1, MMACHC, MPDZ, MRE11, MRPS16, MSH2, MSH6, MTMR2, MTRR, MTSS2, MUTYH, MYC, MYH11, MYH14, MYH2, MYH3, MYH6, MYH7, MYH9, MYL2, MYL3, MYLK, MYLK2, MYPN, NBEAL2, NBN, NDE1, NDRG1, NDUFS3, NEB, NEFH, NEXN, NF1, NFKB2, NHS, NIN, NIPBL, NLGN4X, NOTCH1, NPHP4, NPM1, NR3C2, NSD1, NSDHL, NT5C2, OFD1, OPHN1, ORC1, PACS1, PALB2, PALLD, PAX9, PBRM1, PCNT, PCSK9, PDE3A, PDE4D, PEX1, PEX14, PGK1, PGM1, PHGDH, PIGA, PIKFYVE, PKP2, PLEC, PLEKHG5, PLEKHM2, PLIN1, PMS2, PNPLA2, PNPO, POLD1, POLE, PQBP1, PRC1, PRDM1, PRDM16, PRKAG2, PRKAR1B, PROM1, PRPF31, PRRT2, PSEN1, PTCH1, PTEN, PTPN11, PYGM, RAB23, RAD50, RAD51C, RAF1, RAI1, RANBP2, RASA1, RB1, RBM20, RDH12, RET, RFX5, RHBDF2, RIN2, RIPK4, RNASEH2A, ROR2, RPS6KA3, RUNX1, SAMHD1, SBF2, SCN2A, SCN3B, SCN5A, SDHA, SEPTIN9, SERPINB6, SETD2, SETX, SH2B3, SH3PXD2B, SH3TC2, SKI, SLC16A2, SLC25A46, SLC2A1, SLC7A7, SLC9A6, SLX4, SMAD3, SMAD4, SMAD9, SMARCA4, SMC3, SMCHD1, SNAP29, SNTA1, SOS1, SOS2, SPAG1, SPART, SPEN, SPTAN1, SPTBN2, SPTLC2, SQSTM1, SRCAP, SRP72, STAT3, STIL, STIM1, STK11, SUCLA2, SUFU, SUN1, SUN2, SYN1, SYNE1, SYNE2, TBC1D4, TBL1XR1, TCAP, TCF12, TCF4, TCOF1, TEK, TFAP2B, TFG, TFRC, TGFBR2, TGIF1, TJP2, TMEM43, TMPO, TNFAIP3, TOR1AIP1, TP53, TPM2, TRIM32, TRIM37, TRIOBP, TRIP11, TRPC6, TRPS1, TSC1, TSC2, TSEN34, TTC7A, TTN, TTR, TUBA1A, TUBB, TUBB2B, UBE3A, UPF3B, USP8, VCL, VHL, VPS13B, WDR62, WFS1, WNK1, WRAP53, WRN, WT1, XPO1, YWHAZ, ZBTB24, ZEB2, ZFPM2, ZFYVE26, ZMYND11, ZNF469, ZNF687
Column: EMS84831-supplement-Table_S5.xlsx-clinvar_data-HGNC_ID
Caption: therapeutic strategies. We provide the functional scores for ClinVar variants overlapping phosphorylation sites in **Supplementary Table 5**

Paper: PMC7100915
